Gene lists read by software from the paper's tables and supplementary files (Rummagene). Names were converted to human gene symbols, whatever the organism studied; row order is not kept.

Genes (1020): FAM149B1, CDC5L, CGRRF1, GUF1, IPO11, TRIP13, PDCD4, SLC15A2, HMGB3, CDV3, MINDY4, CD99L2, PICALM, AREL1, MAP4, EXOC6B, DIMT1, SLC35A5, ZNF248, SMURF2, TRIM44, MRPS10, ZXDB, DDX52, HNRNPA1, RTTN, KIF11, UGDH, MIER1, TAF2, C3orf18, NR1D2, BAZ1A, RICTOR, COPZ1, GPALPP1, ATP2B1, KPNA1, PHKB, ARHGAP11A, ZNF273, EPB41, SEC23IP, ZNF138, SAR1B, CENPN, SERTAD2, SDCBP, TPM1, UBE2G1, RMI1, TVP23B, CLIP1, PHAX, JRKL, E2F2, SLC12A6, MNAT1, PGRMC2, TTC19, HELLS, ATP2C1, HARBI1, SLAMF6, LUC7L2, CYCS, BRIP1, ENTPD7, FASTKD3, MACO1, ELK3, USO1, CBFB, ITSN1, HMGXB4, SERAC1, ABL1, LYRM7, RAD51C, TXNDC12, PNISR, GALNT7, TNKS2, CHSY1, CREG1, ZC3H13, MTIF2, MBTD1, IREB2, CTDSPL2, UBR3, ZNF23, ZNF439, ZNF652, SMNDC1, GTF2H5, MEX3C, RAE1, MLLT3, SGO1, PPP4R2, MAP2K6, PLK4, RHBDD1, GNPNAT1, CWC15, TOP6BL, SBF2, MRPL32, GNA13, RC3H2, CNOT6, KIF20B, KIF4B, STAG2, ARL15, SLF1, ZKSCAN2, IL6ST, HAUS6, VPS45, HIVEP2, BBX, BLOC1S6, SCAI, ZNF33B, RB1, SACS, CASP8AP2, PPP1CC, MTHFD2, PIK3C2A, BTBD7, OXR1, CCDC18, NCK1, LTBP1, LIN9, OTUB2, RHOT1, RAB6A, PARN, SAXO6, PUS7L, USPL1, IBTK, SLC25A16, ZNF623, KLHL13, DEGS1, FANCF, ANP32A, RABEP1, ZNF275, PTPN11, TTC32, POC5, GMNN, ATAD2B, UPF2, NUF2, ARHGEF25, CYTH3, RAB11FIP2, SDHC, ENPP5, MSL2, RTF1, PHIP, ZNF107, WDR76, GABARAPL1, SDE2, CEP78, KIZ, KLHL5, POLR3B, BNIP2, GMPS, TAF7, OAS2, SGK3, MFSD8, RTN3, PPP3CB, BZW2, HEATR6, MSH3, INTS8, RIMOC1, RMND5A, TP53RK, BDP1, MAP3K7, TADA2B, CAB39, ALDH3A2, GABPA, TRAPPC11, DET1, ZFAND6, SP3, ANKRD42, VPS54, USP34, LRIF1, BCAT1, MOSPD2, SLMAP, MMS22L, LINS1, DCUN1D4, ZNF600, USP13, TOMM20, CHRNA6, PUS7, ZFAND4, GAR1, MRE11, CD47, GRPEL1, PIK3CB, C1GALT1, PHF20L1, ZC2HC1A, QTMAN, FOXO3, TIMM8A, STAG1, XPO4, RWDD1, DBF4, POLK, KCTD7, TM7SF3, ZNF724, TMEM33, LCLAT1, CEP41, SLC35D4, SWSAP1, MANEA, GCC1, CHST10, FASTKD2, RUMY4, DSN1, GLIPR1, PCMTD1, RBL1, ARF4, TRAM1, ENPP4, PPP6C, VAMP3, PKN2, TPMT, UBE2Q2, SLC22A15, C2orf15, SRPK2, WBP1L, LRRC37B, SGCB, GSTCD, SEMA4F, MCMDC2, YIPF6, CLCN3, LSM5, ARV1, AP3B2, SUPT16H, DIPK1A, MTREX, RP2, ACYP1, FEM1C, EIF4E, NBAS, CDCA7, RREB1, TBCK, USP48, ETS1, PKIA, ARL5A, IER5, TMEM135, MMUT, XPR1, PTPN4, CCT6A, ZWILCH, SLC35A1, BCLAF1, AKTIP, CD38, ZNF211, SPAST, LDAH, ADAM10, CDC42SE2, ZNF92, NUP153, DPY19L1, RNF8, KANK1, FDXACB1, NRDE2, CYFIP1, WWC1, PANK2, RINT1, MDM2, CYRIB, KDM5A, CKAP2L, TBK1, PSIP1, PLS1, FBXO48, XRN1, ELMOD2, DNAJC10, GNPTAB, SCAMP1, RFK, ZXDC, MYBL1, BTN2A2, PPWD1, LCORL, NARS2, CEP192, ATF7IP2, DNAJC19, GAREM1, RAB3IP, TRAPPC3, TMTC2, MED23, DPH3, TTC21A, RSU1, ATAD1, FBXO43, HOGA1, MED12L, CCNC, KBTBD2, APBB2, MCOLN2, LRRC57, ANKS1A, CCT4, GLCE, CYP2U1, PIGK, RFC1, PMCH, CDK14, NFATC3, KRABD4, RNASET2, THAP6, MATR3, GOLM1, YWHAZ, SPTY2D1, DIS3L, CSE1L, TBC1D23, ARL13B, DNAJC27, EDRF1, DPP8, BCL10, AHCTF1, AEBP1, TCF4, UBE2V2, POLD3, ASPH, TMF1, AKAP9, USP33, ZNF770, ANO10, COPS3, HERC4, SLC33A1, RELL1, TMEM69, UVRAG, PNPLA8, RGL1, ETFRF1, TBCA, OGT, SETX, TMED2, SINHCAF, TMX3, SERINC5, ENTPD4, ZNF564, PHF6, FANCC, CIAPIN1, HLCS, ANKRD46, POMP, CRNKL1, MASTL, CHST15, RAD18, IKBIP, ASAP1, GTF2I, APPL1, DENND4A, CCSAP, ARL6IP5, FAM32A, SEC61A2, NKIRAS1, RBM12B, PRIMPOL, METTL25, PPFIBP2, ANKRD44, GCC2, NSD3, FAM199X, MCM8, DHFR, INPP5F, HELQ, PTPN22, ANKRD40, ATP6V1C1, UFL1, AP5M1, TAB2, MYO1D, USP45, ZDHHC2, FBXO30, TNKS, ADD3, PIK3R1, TRAPPC8, WWP1, ALKBH8, WEE1, ZNF33A, CWC22, MTMR6, BRWD3, MAGED2, BFAR, MICU2, WHR1, FAM76B, ZNF675, RBM25, E2F7, SLC16A7, INTS10, USP12, TMPO, PACC1, RNGTT, RNF213, NDUFAF6, PHC2, ZNF611, CLCC1, SAMD12, CHD9, EFR3A, KANSL2, USP8, ETV6, VPS35L, POLE3, ACER3, HACD2, CGN, TRUB1, EPN2, STIL, CDC40, FNIP2, OSBPL9, CHCHD7, INTS13, TMEM156, GNG2, PTCD2, SASS6, MAP3K20, CTNNAL1, SRP54, ZNF24, SEL1L, DDX43, DCUN1D1, PRKCI, CHM, ZNG1B, OOEP, AP4E1, DCAF16, MTBP, FAM135A, NHLRC3, VCF2, LARP4, KYAT3, G3BP2, CHORDC1, NCBP1, ZNF451, ZC3H6, PIGN, NUB1, ATP6V1G1, VPS4B, CDKN1B, PAG1, NUP43, RAD21, UBN2, TRMT2B, ZFP69, CEP128, ASF1A, BBS10, RAB12, H3-3A, UNC13B, FAR1, MTNAP1, TSLIG3B, NCAPG, SEC22A, USP16, SLC25A46, MCM6, OSBPL11, BBOF1, DCK, TERF1, TTYH2, USP53, ESCO1, RBM18, MIGA1, MBNL2, ZMYM5, ZNF621, AIMP1, KIF2A, CLIC4, ZNF438, TDRKH, GATM, KIF13B, RAB23, TLR10, UBE4A, OXCT1, CHD1L, PIGF, ARID4B, SLC35A3, TTC8, RPRD2, KIF14, SYK, DRAM2, TOMM70, ADAM17, CCDC77, ZNF185, PNPT1, AP3M1, NHLRC2, C2CD5, ARL5B, TRMT13, UBAC2, RFX7, BLZF1, LGALS8, FAM111B, GPSM2, DIAPH2, RPS6KA5, TMEM218, GTF3C3, ATP6V1D, USP37, HEATR5B, ZC2HC1C, ARHGEF6, YTHDC2, GMCL1, SUB1, ETV3, SSX2IP, MOB4, GOLGA5, ACTR10, E2F3, ATP13A3, MSL3, HSPH1, MPHOSPH9, LAMP2, XPA, LSM1, CNEP1R1, SCML2, DNMBP, TPD52, SESTD1, SLC35F6, CDC73, SPATS2L, SPDL1, F11R, USP14, SFXN2, QKI, UBA6, TNPO1, WDR5B, TAPT1, GOLT1B, UTP23, BORCS7, CARD8, HSDL1, FBXO9, IKBKE, IL17RB, RLIG1, ARL1, ARID4A, SPTLC1, STK33, WASHC4, LIN7C, CFAP36, UGP2, AP1S2, ARHGAP26, ATRX, MOCS2, TCF12, ARVCF, ATE1, CDC27, STAP1, RAD9B, STXBP5, EFHC1, TMTC3, IFT38, CCNT2, EEIG2, PAQR3, BBS7, NT5DC1, FAM76A, ABAT, INPP4A, BUB1B, DNAJC18, DRG1, DEK, CUTC, ECHDC1, OSBPL2, DIS3, TRMT6, WDR44, GTF2H3, SPIN1, RNASEH2B, KLHL8, BCLAF3, KPNA5, GALNT1, HTATSF1, CBR4, ZNF100, COPS2, ACRV1, PSME4, POC1B, DCLRE1A, IMMT, ZGRF1, APAF1, LNPK, MORF4L1, TBCEL, ZNF561, ZNF761, SKIC3, ARPC3, DDX42, SAR1A, GRAMD1B, CFAP184, ABHD6, PPARA, KDM7A, UBTD2, CEP63, RECQL, S100PBP, ATP11B, LRRFIP1, ATG14, IFT88, PRKDC, PALS1, PEX13, CDIN1, TYW5, STK38L, FIP1L1, CCDC171, PAPOLB, LTN1, LEMD3, ERP44, AGL, LRCH1, PIP5K1B, IFT80, MYB, WDHD1, SPMIP4, ZBTB38, RPS6KB1, PTCD3, NEDD1, RRP15, SCFD1, EYA3, HOMEZ, USP9Y, TFDP2, ARFIP1, THADA, TRIM23, SSH2, SNX13, HEMK2, NEMP1, ZNF28, ANKRD28, ABRAXAS1, RSRC2, MIER3, CNTRL, METAP2, ZNF443, ERI1, CRYZL1, CNST, TPP2, KANSL1L, ACTR2, ELOA, USP31, HYCC1, ZNF507, MAK16, ARL2BP, ZKSCAN8, TIMM21, UBL3, CDK5RAP2, CIRSR, RWDD2B, NFXL1, CARF, GDAP2, NSA2, MAP3K2, SUZ12, PPP2R1B, PSMD5, BACH1, NOVA1, TUBGCP5, RPL39, EIF3E, CACUL1, HIF1A, STK24, COQ7, NIPBL, SAMHD1, CDYL, FUT1, NSL1, ACAP2, LCOR, CCSER2, LPIN2, EXOSC2, TARS3, RIOK2, KCTD20, DHX40, ADAM22, DNAL1, TRAK2, PREPL, HCFC2, ZNF664, YME1L1, FCF1, HLTF, ZNF714, SPICE1, NAA16, ZMYM4, PPFIBP1, SACM1L, BTK, AATF, ZNF763, SETD7, POGK, ZNF721, GOT1, RIMS2, ZW10, CHEK2, SANBR, FBXO5, CHD1, BAG5, CKAP5, OSTM1, TYW1, MCM10, CERKL, ZSCAN25, ZNF431, KPNA3, RCN2, SLF2, CALU, GALT, COPB1, UNG, RTN4IP1, EPB41L2, RAD54B, NUP98, TMEM41A, CASP8, ARFGAP3, PPP2CB, TATDN3, ZNF678, NDUFAF2, RWDD4, CD63, GALNT12, CCDC69, HIBCH, RMC1, CREBRF, C6orf62, ZKSCAN1, AP3B1, RUBCNL, DYRK4, DCLRE1C, TWF1, NGLY1, WDR25, LEPROTL1, ZNF518A, THOC2, PDE7A, RLIM, CAPZA2, SUCLG2, GNL3, JARID2, RBBP4, CEP295, RPE, PLXNC1, ERCC5, DPY19L3, CEP57L1, UQCRB, ZNF85, NR3C2, TAF12, DIAPH3, VIL1, KLHL32, SLC35F2, LMAN1, MORC3, SCO1, CCNYL1, AGTRAP, TMEM167A, KRAS, ANKRD12, SUPT7L, ZNF83, CEP97, CEBPZ, TRMT1L, DENND5B, RYK, ZNF680, IRF6, ZNF254, SLC38A2, CIT, SLU7, SPDYA, CNDP2, ZNF440, DHX57, QSER1, CSRNP2, PTPN2, PALLD, RHEB, UBA2, HAUS3, CCDC82, TRAPPC13, HAL, ASPM, CHD6, RPS6KA3, PJA1, C5orf24, ACSL3, SENP5, FAM8A1, ZNF528, BTN3A1, PPHLN1, APLF, RTF2, LUZP1, TGOLN2, SMAD5, SLC5A3, YIPF5, USP28, AZIN1, CLASP2, NARS1, SMARCAD1, G2E3, URB1, TPRKB, NAPEPLD, ST8SIA4, ABI2, CEP83, SENP6, MAGI3, RAPGEF2, ABCA5, PAPOLA, DPY19L4, METTL9, ARMC2, MINDY3, G3BP1, DNM1, SYNE2, UBXN2B, MRPL18, CLHC1, NME7, GPD1L, BIRC3, ZKSCAN5, C7orf25, GFM1, FRYL, ZNF844, CTR9, METTL21A, WASHC5, GOPC, CCT2, RRAGB, APC, ZC3H12B, BET1, NEMF, PIKFYVE, GOLPH3L, DCAF13, CTTNBP2NL
Column: supp_gkr042_S2.xls-bothIsoGeneEnrichRegion_0_8-Gene_ID; supp_gkr042_S2.xls-bothisoGene_ifDominant_prop_0_8-Gene_ID
Caption: Supplementary Data

Paper: PMC3089486 (part 3 of 3)
